Paper: PMC9036805
Gene lists read by software from the paper's tables and supplementary files (Rummagene). Names were converted to human gene symbols, whatever the organism studied; row order is not kept.

Column: 12967_2022_Article_3393.nxml--Gene_symbol
Caption: to construct a metabolism-associated prognosis risk model (Additional file 5: Figure S5 and Table **2**)  Features of MAGs in the risk modelNR3C1IGFBP3RARRES2F5APOC1CSF2RAENPP1GYG1PHKA1CPT1APDK4CLOCKCTHPLTP
Genes (14): APOC1, CLOCK, CPT1A, CSF2RA, CTH, ENPP1, F5, GYG1, IGFBP3, NR3C1, PDK4, PHKA1, PLTP, RARRES2
